Source: Rummagene, which extracts columns of genes from supplementary tables. Genes are given as human symbols even where the study used another organism, and not in the table's order.

Genes (6): CXCL10 CXCL8 ESM1 RNF25 SDHAF1 SSH3
Column: Table_1.docx-0-Unnamed_0

Paper: PMC11331801
